Paper: PMC3775803
Gene lists read by software from the paper's tables and supplementary files (Rummagene). Names were converted to human gene symbols, whatever the organism studied; row order is not kept.

Column: pone.0073968.s004.docx-0-Gene_symbola
Caption: signature was reduced to 32 genes, of which 19 are upregulated and 13 downregulated (**Table S4**)  (DOCX)  Click here for additional data file
Genes (30): ABCB1, ADAM10, CCL5, CDH1, COL3A1, CXCL12, CXCR4, DUSP4, EPCAM, ESRP1, FASLG, LEF1, LOX, MAP2K4, MMP1, MMP11, NOG, PLA2G2A, RAB25, SMAD3, SOX9, SPRY4, ST14, STAT4, SYK, TCF4, TJP2, TWIST1, VCAM1, ZEB1
